Paper: PMC9880029
Gene lists read by software from the paper's tables and supplementary files (Rummagene). Names were converted to human gene symbols, whatever the organism studied; row order is not kept.

Column: fendo-13-1102968.nxml--Gene
Caption: (MBTPS2 and SALL4). Specific genetic variants and phenotypes of the children are summarized in **Table 1**  A table evaluating clinical characteristics and genetic examination results in children with proven monogenic aetiology of their short statureGHSROTX2IGFALSACANCOL1A2COL11A2COL2A1FGFR3NPR2EXT2PTPN11NF1MBTPS2SALL4
Genes (14): ACAN COL11A2 COL1A2 COL2A1 EXT2 FGFR3 GHSR IGFALS MBTPS2 NF1 NPR2 OTX2 PTPN11 SALL4
